Paper: PMC6832369
Gene lists read by software from the paper's tables and supplementary files (Rummagene). Names were converted to human gene symbols, whatever the organism studied; row order is not kept.

Column: molecules-24-03722.nxml--KLE
Caption: Twenty-one genes were identified as statistically significant and differentially expressed in the DETA/NO-treated cells (**Table 3**)  DETA/NO regulated genes in endometrial cancer cellsCDK1ACYP1A1FOLR1GAPDHRASSF1SPP1VEGFAVIM
Genes (11): BIRC3, BIRC5, CXCR4, CYP1A1, DUSP1, DUSP6, PLAUR, PTEN, RASSF1, RELA, VEGFA

Column: molecules-24-03722.nxml--Ishikawa
Genes (7): DUSP6, GAPDH, MYC, RASSF1, RELA, TGFA, VEGFA

Column: molecules-24-03722.nxml--HEC-1B
Genes (7): CYP1A1, FOLR1, GAPDH, RASSF1, SPP1, VEGFA, VIM
